Paper: PMC3511357
Gene lists read by software from the paper's tables and supplementary files (Rummagene). Names were converted to human gene symbols, whatever the organism studied; row order is not kept.

Column: pone.0050715.s007.docx-0-Gene_name
Caption: Primers used for qPCR in this study. (DOCX)  Click here for additional data file
Genes (5): ISL1, MEOX1, SOX17, FOXA2, NANOG
